Paper: PMC9329286
Source: Rummagene, which extracts columns of genes from supplementary tables. Genes are given as human symbols even where the study used another organism, and not in the table's order.

Column: 41467_2022_30773_MOESM3_ESM.xlsx-Suppl_Data_1-Supplementary_Data_1_Replication_of_previously_established_GWS_regions_outside_of_the_HLA_in_Sjogren_s_disease
Caption: Studies of Sjögren’s genetics have been largely limited to familial aggregation and candidate gene studies**1**  Supplementary Data 1-34
Genes (9): BLK CXCR5 IKZF1 IL12A MICA OAS1 STAT4 TNFAIP3 TNIP1

Column: 41467_2022_30773_MOESM3_ESM.xlsx-Suppl_Data_3-Unnamed_10
Caption: Studies of Sjögren’s genetics have been largely limited to familial aggregation and candidate gene studies**1**  Supplementary Data 1-34
Genes (59): ABCB5 ABI2 ADAMTSL2 AJAP1 ASB3 BTBD8 C16orf82 CARS2 CBLB CCDC66 CD247 CGNL1 CMC1 CNOT11 CRISPLD1 DCHS2 ELN ENSA EPB41L4B FAM193A FCGR2A FCRL4 GRM7 IGF2R IL10 IQCB1 IRF8 KCND3 KIF26B KLF2 LAPTM4A LMLN LSAMP METTL13 MFHAS1 MYL9 MYO3A NUDT12 OTOS PHRF1 PLCL1 PRDM1 PTPRD RAB3IL1 RELL1 RFTN2 ROS1 SNX7 SPIRE2 SRPRB STIM2 SYTL3 TMCO4 TNFAIP3 TNP1 UNCX VRK2 ZFR ZPLD1

Column: 41467_2022_30773_MOESM3_ESM.xlsx-Suppl_Data_10-Unnamed_21
Caption: Studies of Sjögren’s genetics have been largely limited to familial aggregation and candidate gene studies**1**  Supplementary Data 1-34
Genes (6): CD247 GPR161 MAEL MPC2 POU2F1 TADA1

Column: 41467_2022_30773_MOESM3_ESM.xlsx-Suppl_Data_10-Unnamed_30
Caption: Studies of Sjögren’s genetics have been largely limited to familial aggregation and candidate gene studies**1**  Supplementary Data 1-34
Genes (7): CD247 CREG1 DCAF6 GPR161 POU2F1 RCSD1 TBX19

Column: 41467_2022_30773_MOESM3_ESM.xlsx-Suppl_Data_10-Unnamed_36
Caption: Studies of Sjögren’s genetics have been largely limited to familial aggregation and candidate gene studies**1**  Supplementary Data 1-34
Genes (5): CD247 CREG1 POU2F1 RCSD1 SFT2D2

Column: 41467_2022_30773_MOESM3_ESM.xlsx-Suppl_Data_10-Unnamed_43
Caption: Studies of Sjögren’s genetics have been largely limited to familial aggregation and candidate gene studies**1**  Supplementary Data 1-34
Genes (5): GPA33 ILDR2 MAEL MPZL1 POU2F1

Column: 41467_2022_30773_MOESM3_ESM.xlsx-Suppl_Data_10-Unnamed_46
Caption: Studies of Sjögren’s genetics have been largely limited to familial aggregation and candidate gene studies**1**  Supplementary Data 1-34
Genes (5): GPA33 ILDR2 MAEL RCSD1 TIPRL

Column: 41467_2022_30773_MOESM3_ESM.xlsx-Suppl_Data_13-Unnamed_12
Caption: Studies of Sjögren’s genetics have been largely limited to familial aggregation and candidate gene studies**1**  Supplementary Data 1-34
Genes (8): BLK CTSB FAM167A FDFT1 MSRA MTMR9 NEIL2 XKR6

Column: 41467_2022_30773_MOESM3_ESM.xlsx-Suppl_Data_13-Unnamed_13
Caption: Studies of Sjögren’s genetics have been largely limited to familial aggregation and candidate gene studies**1**  Supplementary Data 1-34
Genes (6): BLK CTSB FAM167A FDFT1 MSRA NEIL2

Column: 41467_2022_30773_MOESM3_ESM.xlsx-Suppl_Data_13-Unnamed_16
Caption: Studies of Sjögren’s genetics have been largely limited to familial aggregation and candidate gene studies**1**  Supplementary Data 1-34
Genes (8): BLK FAM167A FDFT1 MSRA MTMR9 NEIL2 PINX1 XKR6

Column: 41467_2022_30773_MOESM3_ESM.xlsx-Suppl_Data_13-Unnamed_18
Caption: Studies of Sjögren’s genetics have been largely limited to familial aggregation and candidate gene studies**1**  Supplementary Data 1-34
Genes (7): BLK C8orf74 FAM167A FDFT1 MSRA SLC35G5 XKR6

Column: 41467_2022_30773_MOESM3_ESM.xlsx-Suppl_Data_13-Unnamed_21
Caption: Studies of Sjögren’s genetics have been largely limited to familial aggregation and candidate gene studies**1**  Supplementary Data 1-34
Genes (9): BLK CTSB FAM167A FDFT1 MSRA MTMR9 NEIL2 RP1L1 XKR6

Column: 41467_2022_30773_MOESM3_ESM.xlsx-Suppl_Data_13-Unnamed_22
Caption: Studies of Sjögren’s genetics have been largely limited to familial aggregation and candidate gene studies**1**  Supplementary Data 1-34
Genes (7): BLK CTSB FAM167A FDFT1 MSRA NEIL2 XKR6

Column: 41467_2022_30773_MOESM3_ESM.xlsx-Suppl_Data_13-Unnamed_24
Caption: Studies of Sjögren’s genetics have been largely limited to familial aggregation and candidate gene studies**1**  Supplementary Data 1-34
Genes (6): BLK FDFT1 MSRA NEIL2 SLC35G5 XKR6

Column: 41467_2022_30773_MOESM3_ESM.xlsx-Suppl_Data_13-Unnamed_25
Caption: Studies of Sjögren’s genetics have been largely limited to familial aggregation and candidate gene studies**1**  Supplementary Data 1-34
Genes (5): BLK FDFT1 MTMR9 NEIL2 XKR6

Column: 41467_2022_30773_MOESM3_ESM.xlsx-Suppl_Data_13-Unnamed_26
Caption: Studies of Sjögren’s genetics have been largely limited to familial aggregation and candidate gene studies**1**  Supplementary Data 1-34
Genes (7): BLK C8orf74 FAM167A FDFT1 MSRA NEIL2 XKR6

Column: 41467_2022_30773_MOESM3_ESM.xlsx-Suppl_Data_13-Unnamed_30
Caption: Studies of Sjögren’s genetics have been largely limited to familial aggregation and candidate gene studies**1**  Supplementary Data 1-34
Genes (5): CTSB FAM167A FDFT1 PRSS55 XKR6

Column: 41467_2022_30773_MOESM3_ESM.xlsx-Suppl_Data_13-Unnamed_36
Caption: Studies of Sjögren’s genetics have been largely limited to familial aggregation and candidate gene studies**1**  Supplementary Data 1-34
Genes (6): CTSB MTMR9 PINX1 RP1L1 SOX7 XKR6

Column: 41467_2022_30773_MOESM3_ESM.xlsx-Suppl_Data_13-Unnamed_45
Caption: Studies of Sjögren’s genetics have been largely limited to familial aggregation and candidate gene studies**1**  Supplementary Data 1-34
Genes (6): FAM167A FDFT1 MSRA MTMR9 SLC35G5 XKR6

Column: 41467_2022_30773_MOESM3_ESM.xlsx-Suppl_Data_13-Unnamed_46
Caption: Studies of Sjögren’s genetics have been largely limited to familial aggregation and candidate gene studies**1**  Supplementary Data 1-34
Genes (8): CTSB FDFT1 MSRA MTMR9 NEIL2 RP1L1 SOX7 XKR6

Column: 41467_2022_30773_MOESM3_ESM.xlsx-Suppl_Data_13-Unnamed_47
Caption: Studies of Sjögren’s genetics have been largely limited to familial aggregation and candidate gene studies**1**  Supplementary Data 1-34
Genes (5): C8orf74 CTSB FDFT1 NEIL2 PINX1

Column: 41467_2022_30773_MOESM3_ESM.xlsx-Suppl_Data_16-Unnamed_11
Caption: Studies of Sjögren’s genetics have been largely limited to familial aggregation and candidate gene studies**1**  Supplementary Data 1-34
Genes (7): APOBEC3A APOBEC3H DDX17 MGAT3 PDGFB SYNGR1 TAB1

Column: 41467_2022_30773_MOESM3_ESM.xlsx-Suppl_Data_16-Unnamed_19
Caption: Studies of Sjögren’s genetics have been largely limited to familial aggregation and candidate gene studies**1**  Supplementary Data 1-34
Genes (12): APOBEC3B APOBEC3D CBY1 CSNK1E DDX17 JOSD1 KCNJ4 MGAT3 RPL3 RPS19BP1 SYNGR1 TNRC6B

Column: 41467_2022_30773_MOESM3_ESM.xlsx-Suppl_Data_16-Unnamed_20
Caption: Studies of Sjögren’s genetics have been largely limited to familial aggregation and candidate gene studies**1**  Supplementary Data 1-34
Genes (10): APOBEC3D APOBEC3F APOBEC3G ATF4 CBY1 GTPBP1 KDELR3 MGAT3 SYNGR1 TAB1

Column: 41467_2022_30773_MOESM3_ESM.xlsx-Suppl_Data_16-Unnamed_24
Caption: Studies of Sjögren’s genetics have been largely limited to familial aggregation and candidate gene studies**1**  Supplementary Data 1-34
Genes (11): APOBEC3F APOBEC3G CACNA1I CBX6 CBY1 JOSD1 MGAT3 MIEF1 PDGFB SYNGR1 TAB1

Column: 41467_2022_30773_MOESM3_ESM.xlsx-Suppl_Data_16-Unnamed_25
Caption: Studies of Sjögren’s genetics have been largely limited to familial aggregation and candidate gene studies**1**  Supplementary Data 1-34
Genes (10): APOBEC3A APOBEC3F APOBEC3G APOBEC3H DMC1 KDELR3 MGAT3 NPTXR PDGFB RPL3

Column: 41467_2022_30773_MOESM3_ESM.xlsx-Suppl_Data_16-Unnamed_26
Caption: Studies of Sjögren’s genetics have been largely limited to familial aggregation and candidate gene studies**1**  Supplementary Data 1-34
Genes (9): APOBEC3D APOBEC3G CBY1 DMC1 DNAL4 RPL3 SACK1F SYNGR1 TAB1

Column: 41467_2022_30773_MOESM3_ESM.xlsx-Suppl_Data_16-Unnamed_27
Caption: Studies of Sjögren’s genetics have been largely limited to familial aggregation and candidate gene studies**1**  Supplementary Data 1-34
Genes (6): ADSL JOSD1 PDGFB RPL3 SYNGR1 TAB1

Column: 41467_2022_30773_MOESM3_ESM.xlsx-Suppl_Data_16-Unnamed_34
Caption: Studies of Sjögren’s genetics have been largely limited to familial aggregation and candidate gene studies**1**  Supplementary Data 1-34
Genes (10): APOBEC3D APOBEC3F APOBEC3H ENTHD1 KDELR3 PDGFB RPL3 SACK1F SYNGR1 TAB1

Column: 41467_2022_30773_MOESM3_ESM.xlsx-Suppl_Data_16-Unnamed_35
Caption: Studies of Sjögren’s genetics have been largely limited to familial aggregation and candidate gene studies**1**  Supplementary Data 1-34
Genes (14): APOBEC3B APOBEC3C APOBEC3G CACNA1I CBX7 CBY1 GTPBP1 JOSD1 KDELR3 MGAT3 NPTXR RPL3 SYNGR1 TOMM22

Column: 41467_2022_30773_MOESM3_ESM.xlsx-Suppl_Data_16-Unnamed_40
Caption: Studies of Sjögren’s genetics have been largely limited to familial aggregation and candidate gene studies**1**  Supplementary Data 1-34
Genes (5): CBY1 RPL3 RPS19BP1 SYNGR1 TOMM22

Column: 41467_2022_30773_MOESM3_ESM.xlsx-Suppl_Data_16-Unnamed_41
Caption: Studies of Sjögren’s genetics have been largely limited to familial aggregation and candidate gene studies**1**  Supplementary Data 1-34
Genes (11): APOBEC3B APOBEC3C APOBEC3G APOBEC3H ATF4 CBY1 PDGFB RPS19BP1 SUN2 SYNGR1 TOMM22

Column: 41467_2022_30773_MOESM3_ESM.xlsx-Suppl_Data_16-Unnamed_42
Caption: Studies of Sjögren’s genetics have been largely limited to familial aggregation and candidate gene studies**1**  Supplementary Data 1-34
Genes (7): APOBEC3B CBY1 DDX17 ENTHD1 FAM227A SYNGR1 TAB1

Column: 41467_2022_30773_MOESM3_ESM.xlsx-Suppl_Data_16-Unnamed_46
Caption: Studies of Sjögren’s genetics have been largely limited to familial aggregation and candidate gene studies**1**  Supplementary Data 1-34
Genes (7): ADSL APOBEC3G CBY1 ENTHD1 PDGFB RPL3 TAB1

Column: 41467_2022_30773_MOESM3_ESM.xlsx-Suppl_Data_16-Unnamed_48
Caption: Studies of Sjögren’s genetics have been largely limited to familial aggregation and candidate gene studies**1**  Supplementary Data 1-34
Genes (6): APOBEC3B APOBEC3C APOBEC3G CBX7 MGAT3 SUN2

Column: 41467_2022_30773_MOESM3_ESM.xlsx-Suppl_Data_16-Unnamed_49
Caption: Studies of Sjögren’s genetics have been largely limited to familial aggregation and candidate gene studies**1**  Supplementary Data 1-34
Genes (7): APOBEC3C DDX17 FAM227A KDELR3 NPTXR PDGFB SYNGR1

Column: 41467_2022_30773_MOESM3_ESM.xlsx-Suppl_Data_16-Unnamed_50
Caption: Studies of Sjögren’s genetics have been largely limited to familial aggregation and candidate gene studies**1**  Supplementary Data 1-34
Genes (14): APOBEC3F APOBEC3G CBX7 CBY1 DDX17 ENTHD1 GTPBP1 KDELR3 MGAT3 MIEF1 RPL3 SACK1F TAB1 TNRC6B

Column: 41467_2022_30773_MOESM3_ESM.xlsx-Suppl_Data_16-Unnamed_54
Caption: Studies of Sjögren’s genetics have been largely limited to familial aggregation and candidate gene studies**1**  Supplementary Data 1-34
Genes (6): APOBEC3F APOBEC3G GTPBP1 KDELR3 PDGFB SYNGR1

Column: 41467_2022_30773_MOESM3_ESM.xlsx-Suppl_Data_16-Unnamed_56
Caption: Studies of Sjögren’s genetics have been largely limited to familial aggregation and candidate gene studies**1**  Supplementary Data 1-34
Genes (5): APOBEC3B CBX7 DNAL4 JOSD1 PDGFB

Column: 41467_2022_30773_MOESM3_ESM.xlsx-Suppl_Data_16-Unnamed_57
Caption: Studies of Sjögren’s genetics have been largely limited to familial aggregation and candidate gene studies**1**  Supplementary Data 1-34
Genes (10): APOBEC3B APOBEC3G CSNK1E DDX17 ENTHD1 JOSD1 KDELR3 RPL3 SYNGR1 TAB1

Column: 41467_2022_30773_MOESM3_ESM.xlsx-Suppl_Data_16-Unnamed_58
Caption: Studies of Sjögren’s genetics have been largely limited to familial aggregation and candidate gene studies**1**  Supplementary Data 1-34
Genes (9): ATF4 CBX7 CBY1 DDX17 FAM227A PDGFB RPL3 SYNGR1 TAB1

Column: 41467_2022_30773_MOESM3_ESM.xlsx-Suppl_Data_16-Unnamed_59
Caption: Studies of Sjögren’s genetics have been largely limited to familial aggregation and candidate gene studies**1**  Supplementary Data 1-34
Genes (8): ATF4 CBX6 DDX17 DMC1 MGAT3 PDGFB RPL3 SYNGR1

Column: 41467_2022_30773_MOESM3_ESM.xlsx-Suppl_Data_16-Unnamed_60
Caption: Studies of Sjögren’s genetics have been largely limited to familial aggregation and candidate gene studies**1**  Supplementary Data 1-34
Genes (5): APOBEC3H PDGFB RPL3 SYNGR1 TAB1

Column: 41467_2022_30773_MOESM3_ESM.xlsx-Suppl_Data_19-Unnamed_11
Caption: Studies of Sjögren’s genetics have been largely limited to familial aggregation and candidate gene studies**1**  Supplementary Data 1-34
Genes (5): ASNSD1 HIBCH MFSD6 NAB1 NEMP2

Column: 41467_2022_30773_MOESM3_ESM.xlsx-Suppl_Data_19-Unnamed_15
Caption: Studies of Sjögren’s genetics have been largely limited to familial aggregation and candidate gene studies**1**  Supplementary Data 1-34
Genes (5): GLS HIBCH MFSD6 ORMDL1 STAT1

Column: 41467_2022_30773_MOESM3_ESM.xlsx-Suppl_Data_19-Unnamed_19
Caption: Studies of Sjögren’s genetics have been largely limited to familial aggregation and candidate gene studies**1**  Supplementary Data 1-34
Genes (6): GLS MFSD6 NAB1 NEMP2 PMS1 STAT1

Column: 41467_2022_30773_MOESM3_ESM.xlsx-Suppl_Data_19-Unnamed_20
Caption: Studies of Sjögren’s genetics have been largely limited to familial aggregation and candidate gene studies**1**  Supplementary Data 1-34
Genes (6): ANKAR MFSD6 NAB1 NABP1 NEMP2 STAT4

Column: 41467_2022_30773_MOESM3_ESM.xlsx-Suppl_Data_19-Unnamed_27
Caption: Studies of Sjögren’s genetics have been largely limited to familial aggregation and candidate gene studies**1**  Supplementary Data 1-34
Genes (6): AKAP19 ASNSD1 GLS MFSD6 NAB1 NEMP2

Column: 41467_2022_30773_MOESM3_ESM.xlsx-Suppl_Data_19-Unnamed_34
Caption: Studies of Sjögren’s genetics have been largely limited to familial aggregation and candidate gene studies**1**  Supplementary Data 1-34
Genes (7): GLS MFSD6 NAB1 NEMP2 PMS1 STAT1 STAT4

Column: 41467_2022_30773_MOESM3_ESM.xlsx-Suppl_Data_19-Unnamed_41
Caption: Studies of Sjögren’s genetics have been largely limited to familial aggregation and candidate gene studies**1**  Supplementary Data 1-34
Genes (6): ANKAR GLS HIBCH MFSD6 NEMP2 PMS1

Column: 41467_2022_30773_MOESM3_ESM.xlsx-Suppl_Data_19-Unnamed_42
Caption: Studies of Sjögren’s genetics have been largely limited to familial aggregation and candidate gene studies**1**  Supplementary Data 1-34
Genes (7): GLS HIBCH MFSD6 MSTN NABP1 NEMP2 ORMDL1

Column: 41467_2022_30773_MOESM3_ESM.xlsx-Suppl_Data_19-Unnamed_43
Caption: Studies of Sjögren’s genetics have been largely limited to familial aggregation and candidate gene studies**1**  Supplementary Data 1-34
Genes (7): GLS HIBCH MFSD6 NAB1 NEMP2 ORMDL1 PMS1

Column: 41467_2022_30773_MOESM3_ESM.xlsx-Suppl_Data_22-Unnamed_11
Caption: Studies of Sjögren’s genetics have been largely limited to familial aggregation and candidate gene studies**1**  Supplementary Data 1-34
Genes (6): ANAPC11 CHMP6 LMTK1 RPTOR SIRT7 SLC26A11

Column: 41467_2022_30773_MOESM3_ESM.xlsx-Suppl_Data_22-Unnamed_17
Caption: Studies of Sjögren’s genetics have been largely limited to familial aggregation and candidate gene studies**1**  Supplementary Data 1-34
Genes (8): ACTG1 BAIAP2 EIF4A3 FSCN2 NPTX1 P4HB PYCR1 RPTOR

Column: 41467_2022_30773_MOESM3_ESM.xlsx-Suppl_Data_22-Unnamed_20
Caption: Studies of Sjögren’s genetics have been largely limited to familial aggregation and candidate gene studies**1**  Supplementary Data 1-34
Genes (5): ANAPC11 CHMP6 MYADML2 OXLD1 SLC26A11

Column: 41467_2022_30773_MOESM3_ESM.xlsx-Suppl_Data_22-Unnamed_24
Caption: Studies of Sjögren’s genetics have been largely limited to familial aggregation and candidate gene studies**1**  Supplementary Data 1-34
Genes (8): ANAPC11 ASPSCR1 CCDC137 CHMP6 MAFG MYADML2 NDUFAF8 SLC25A10

Column: 41467_2022_30773_MOESM3_ESM.xlsx-Suppl_Data_22-Unnamed_25
Caption: Studies of Sjögren’s genetics have been largely limited to familial aggregation and candidate gene studies**1**  Supplementary Data 1-34
Genes (6): ANAPC11 CHMP6 NOTUM OXLD1 P4HB PPP1R27

Column: 41467_2022_30773_MOESM3_ESM.xlsx-Suppl_Data_22-Unnamed_31
Caption: Studies of Sjögren’s genetics have been largely limited to familial aggregation and candidate gene studies**1**  Supplementary Data 1-34
Genes (9): CCDC137 CHMP6 OXLD1 P4HB RNF213 SGSH SIRT7 SLC26A11 TBC1D16

Column: 41467_2022_30773_MOESM3_ESM.xlsx-Suppl_Data_22-Unnamed_32
Caption: Studies of Sjögren’s genetics have been largely limited to familial aggregation and candidate gene studies**1**  Supplementary Data 1-34
Genes (5): CHMP6 MCRIP1 PCYT2 RPTOR SIRT7

Column: 41467_2022_30773_MOESM3_ESM.xlsx-Suppl_Data_22-Unnamed_38
Caption: Studies of Sjögren’s genetics have been largely limited to familial aggregation and candidate gene studies**1**  Supplementary Data 1-34
Genes (5): BAIAP2 CHMP6 NPTX1 PPP1R27 RNF213

Column: 41467_2022_30773_MOESM3_ESM.xlsx-Suppl_Data_22-Unnamed_45
Caption: Studies of Sjögren’s genetics have been largely limited to familial aggregation and candidate gene studies**1**  Supplementary Data 1-34
Genes (6): ACTG1 MCRIP1 PDE6G PPP1R27 RNF213 RPTOR

Column: 41467_2022_30773_MOESM3_ESM.xlsx-Suppl_Data_22-Unnamed_46
Caption: Studies of Sjögren’s genetics have been largely limited to familial aggregation and candidate gene studies**1**  Supplementary Data 1-34
Genes (6): BAIAP2 CHMP6 NPTX1 PPP1R27 PYCR1 SLC38A10

Column: 41467_2022_30773_MOESM3_ESM.xlsx-Suppl_Data_22-Unnamed_48
Caption: Studies of Sjögren’s genetics have been largely limited to familial aggregation and candidate gene studies**1**  Supplementary Data 1-34
Genes (10): BAIAP2 CARD14 CCDC137 CHMP6 LMTK1 OXLD1 P4HB PYCR1 RPTOR SLC38A10

Column: 41467_2022_30773_MOESM3_ESM.xlsx-Suppl_Data_25-Unnamed_25
Caption: Studies of Sjögren’s genetics have been largely limited to familial aggregation and candidate gene studies**1**  Supplementary Data 1-34
Genes (5): ATG5 POPDC1 POPDC3 PRDM1 RTN4IP1

Column: 41467_2022_30773_MOESM3_ESM.xlsx-Suppl_Data_34-Unnamed_10
Caption: Studies of Sjögren’s genetics have been largely limited to familial aggregation and candidate gene studies**1**  Supplementary Data 1-34
Genes (13): ANGPTL8 C19orf38 EIF3G ICAM5 OLFM2 P2RY11 PDE4A S1PR2 SHFL SPC24 ZGLP1 ZNF559-ZNF177 ZNF846

Column: 41467_2022_30773_MOESM3_ESM.xlsx-Suppl_Data_34-Unnamed_11
Caption: Studies of Sjögren’s genetics have been largely limited to familial aggregation and candidate gene studies**1**  Supplementary Data 1-34
Genes (17): AP1M2 CARM1 CDC37 FBXL12 ICAM3 ICAM4 ILF3 KANK2 KEAP1 RAVER1 S1PR2 SLC44A2 TIMM29 TMED1 TYK2 ZGLP1 ZNF846

Column: 41467_2022_30773_MOESM3_ESM.xlsx-Suppl_Data_34-Unnamed_12
Caption: Studies of Sjögren’s genetics have been largely limited to familial aggregation and candidate gene studies**1**  Supplementary Data 1-34
Genes (13): ANGPTL6 AP1M2 ATG4D DNM2 ICAM5 OLFM2 RAVER1 S1PR2 TSPAN16 TYK2 UBL5 ZNF426 ZNF562

Column: 41467_2022_30773_MOESM3_ESM.xlsx-Suppl_Data_34-Unnamed_16
Caption: Studies of Sjögren’s genetics have been largely limited to familial aggregation and candidate gene studies**1**  Supplementary Data 1-34
Genes (17): CARM1 DNM2 DNMT1 EPOR KEAP1 KRI1 MRPL4 PPAN PPAN-P2RY11 RAVER1 S1PR5 SHFL SPC24 TMED1 ZNF266 ZNF562 ZNF846

Column: 41467_2022_30773_MOESM3_ESM.xlsx-Suppl_Data_34-Unnamed_17
Caption: Studies of Sjögren’s genetics have been largely limited to familial aggregation and candidate gene studies**1**  Supplementary Data 1-34
Genes (12): ANGPTL8 CARM1 CCDC159 DNM2 ICAM4 ILF3 KEAP1 RAB3D S1PR2 S1PR5 SMARCA4 ZNF266

Column: 41467_2022_30773_MOESM3_ESM.xlsx-Suppl_Data_34-Unnamed_21
Caption: Studies of Sjögren’s genetics have been largely limited to familial aggregation and candidate gene studies**1**  Supplementary Data 1-34
Genes (13): ANGPTL6 C19orf38 CARM1 CDC37 EPOR ICAM3 LDLR PIN1 PPAN TMED1 TYK2 ZNF266 ZNF846

Column: 41467_2022_30773_MOESM3_ESM.xlsx-Suppl_Data_34-Unnamed_22
Caption: Studies of Sjögren’s genetics have been largely limited to familial aggregation and candidate gene studies**1**  Supplementary Data 1-34
Genes (9): C19orf38 CDC37 ICAM3 KRI1 MRPL4 P2RY11 S1PR5 TIMM29 TYK2

Column: 41467_2022_30773_MOESM3_ESM.xlsx-Suppl_Data_34-Unnamed_23
Caption: Studies of Sjögren’s genetics have been largely limited to familial aggregation and candidate gene studies**1**  Supplementary Data 1-34
Genes (13): ANGPTL6 DNM2 EPOR ICAM4 ICAM5 ILF3 KEAP1 KRI1 PIN1 PPAN SHFL TYK2 ZNF846

Column: 41467_2022_30773_MOESM3_ESM.xlsx-Suppl_Data_34-Unnamed_24
Caption: Studies of Sjögren’s genetics have been largely limited to familial aggregation and candidate gene studies**1**  Supplementary Data 1-34
Genes (15): CDC37 DOCK6 FBXL12 FDX2 ICAM1 ICAM3 KEAP1 OLFM2 PDE4A PIN1 QTRT1 S1PR5 SHFL ZNF426 ZNF846

Column: 41467_2022_30773_MOESM3_ESM.xlsx-Suppl_Data_34-Unnamed_25
Caption: Studies of Sjögren’s genetics have been largely limited to familial aggregation and candidate gene studies**1**  Supplementary Data 1-34
Genes (7): CCDC159 ICAM1 S1PR5 TIMM29 TYK2 ZGLP1 ZNF562

Column: 41467_2022_30773_MOESM3_ESM.xlsx-Suppl_Data_34-Unnamed_27
Caption: Studies of Sjögren’s genetics have been largely limited to familial aggregation and candidate gene studies**1**  Supplementary Data 1-34
Genes (14): COL5A3 DNM2 ILF3 KEAP1 PIN1 PPAN S1PR2 S1PR5 SHFL TYK2 YIPF2 ZNF121 ZNF561 ZNF846

Column: 41467_2022_30773_MOESM3_ESM.xlsx-Suppl_Data_34-Unnamed_28
Caption: Studies of Sjögren’s genetics have been largely limited to familial aggregation and candidate gene studies**1**  Supplementary Data 1-34
Genes (13): COL5A3 DOCK6 ICAM3 ILF3 KEAP1 KRI1 PPAN SHFL TIMM29 TMED1 TYK2 ZNF121 ZNF561

Column: 41467_2022_30773_MOESM3_ESM.xlsx-Suppl_Data_34-Unnamed_31
Caption: Studies of Sjögren’s genetics have been largely limited to familial aggregation and candidate gene studies**1**  Supplementary Data 1-34
Genes (13): ANGPTL6 CDC37 DNM2 FBXL12 ICAM3 ICAM4 KEAP1 KRI1 PDE4A SLC44A2 TYK2 YIPF2 ZGLP1

Column: 41467_2022_30773_MOESM3_ESM.xlsx-Suppl_Data_34-Unnamed_33
Caption: Studies of Sjögren’s genetics have been largely limited to familial aggregation and candidate gene studies**1**  Supplementary Data 1-34
Genes (11): CDC37 DNMT1 FBXL12 ICAM3 ICAM4 KEAP1 P2RY11 RAB3D SLC44A2 TYK2 ZGLP1

Column: 41467_2022_30773_MOESM3_ESM.xlsx-Suppl_Data_34-Unnamed_34
Caption: Studies of Sjögren’s genetics have been largely limited to familial aggregation and candidate gene studies**1**  Supplementary Data 1-34
Genes (15): ANGPTL8 CDC37 COL5A3 DNM2 ICAM3 ICAM4 LDLR MRPL4 PPAN-P2RY11 RGL3 SLC44A2 TYK2 ZNF121 ZNF426 ZNF560

Column: 41467_2022_30773_MOESM3_ESM.xlsx-Suppl_Data_34-Unnamed_35
Caption: Studies of Sjögren’s genetics have been largely limited to familial aggregation and candidate gene studies**1**  Supplementary Data 1-34
Genes (11): C19orf38 CCDC159 CDC37 DNM2 ICAM3 KEAP1 PDE4A RAVER1 S1PR2 SMARCA4 ZGLP1

Column: 41467_2022_30773_MOESM3_ESM.xlsx-Suppl_Data_34-Unnamed_36
Caption: Studies of Sjögren’s genetics have been largely limited to familial aggregation and candidate gene studies**1**  Supplementary Data 1-34
Genes (11): C19orf38 CARM1 CDC37 DOCK6 FBXL12 ICAM3 KEAP1 PDE4A PIN1 S1PR2 S1PR5

Column: 41467_2022_30773_MOESM3_ESM.xlsx-Suppl_Data_34-Unnamed_37
Caption: Studies of Sjögren’s genetics have been largely limited to familial aggregation and candidate gene studies**1**  Supplementary Data 1-34
Genes (10): CDC37 ICAM3 ICAM5 KEAP1 P2RY11 PDE4A SHFL TYK2 ZNF121 ZNF846

Column: 41467_2022_30773_MOESM3_ESM.xlsx-Suppl_Data_34-Unnamed_38
Caption: Studies of Sjögren’s genetics have been largely limited to familial aggregation and candidate gene studies**1**  Supplementary Data 1-34
Genes (13): CARM1 CDC37 ICAM1 ICAM3 KEAP1 MRPL4 PDE4A PIN1 S1PR2 TYK2 UBL5 YIPF2 ZGLP1

Column: 41467_2022_30773_MOESM3_ESM.xlsx-Suppl_Data_34-Unnamed_39
Caption: Studies of Sjögren’s genetics have been largely limited to familial aggregation and candidate gene studies**1**  Supplementary Data 1-34
Genes (5): CARM1 KEAP1 PDE4A PPAN QTRT1

Column: 41467_2022_30773_MOESM3_ESM.xlsx-Suppl_Data_34-Unnamed_40
Caption: Studies of Sjögren’s genetics have been largely limited to familial aggregation and candidate gene studies**1**  Supplementary Data 1-34
Genes (12): AP1M2 CDC37 ICAM3 ICAM5 LDLR RAVER1 SHFL SLC44A2 TIMM29 TMEM205 TYK2 ZGLP1

Column: 41467_2022_30773_MOESM3_ESM.xlsx-Suppl_Data_34-Unnamed_41
Caption: Studies of Sjögren’s genetics have been largely limited to familial aggregation and candidate gene studies**1**  Supplementary Data 1-34
Genes (22): ANGPTL6 ATG4D C19orf38 CDC37 CDKN2D EIF3G ICAM3 ICAM5 ILF3 KEAP1 PDE4A PPAN-P2RY11 SHFL SPC24 SWSAP1 TMED1 TMEM205 TYK2 UBL5 YIPF2 ZNF121 ZNF562

Column: 41467_2022_30773_MOESM3_ESM.xlsx-Suppl_Data_34-Unnamed_42
Caption: Studies of Sjögren’s genetics have been largely limited to familial aggregation and candidate gene studies**1**  Supplementary Data 1-34
Genes (19): ANGPTL6 ATG4D C19orf38 CCDC159 DOCK6 EIF3G FBXL12 ICAM1 ICAM5 KEAP1 KRI1 OLFM2 SHFL SLC44A2 SPC24 TYK2 ZNF426 ZNF562 ZNF846

Column: 41467_2022_30773_MOESM3_ESM.xlsx-Suppl_Data_34-Unnamed_43
Caption: Studies of Sjögren’s genetics have been largely limited to familial aggregation and candidate gene studies**1**  Supplementary Data 1-34
Genes (11): AP1M2 CDC37 FBXL12 ICAM1 KEAP1 KRI1 SHFL TIMM29 TMED1 TYK2 ZNF561

Column: 41467_2022_30773_MOESM3_ESM.xlsx-Suppl_Data_34-Unnamed_44
Caption: Studies of Sjögren’s genetics have been largely limited to familial aggregation and candidate gene studies**1**  Supplementary Data 1-34
Genes (9): CDC37 DOCK6 LDLR PIN1 RAVER1 SHFL SMARCA4 YIPF2 ZNF266

Column: 41467_2022_30773_MOESM3_ESM.xlsx-Suppl_Data_34-Unnamed_45
Caption: Studies of Sjögren’s genetics have been largely limited to familial aggregation and candidate gene studies**1**  Supplementary Data 1-34
Genes (8): ANGPTL6 CCDC159 QTRT1 SMARCA4 TYK2 ZGLP1 ZNF266 ZNF426

Column: 41467_2022_30773_MOESM3_ESM.xlsx-Suppl_Data_34-Unnamed_47
Caption: Studies of Sjögren’s genetics have been largely limited to familial aggregation and candidate gene studies**1**  Supplementary Data 1-34
Genes (6): CARM1 CDKN2D LDLR SPC24 TYK2 ZGLP1

Column: 41467_2022_30773_MOESM3_ESM.xlsx-Suppl_Data_34-Unnamed_48
Caption: Studies of Sjögren’s genetics have been largely limited to familial aggregation and candidate gene studies**1**  Supplementary Data 1-34
Genes (8): DNM2 KRI1 LDLR RDH8 SMARCA4 TMED1 TYK2 ZGLP1

Column: 41467_2022_30773_MOESM3_ESM.xlsx-Suppl_Data_34-Unnamed_49
Caption: Studies of Sjögren’s genetics have been largely limited to familial aggregation and candidate gene studies**1**  Supplementary Data 1-34
Genes (12): CARM1 CDC37 ICAM3 ICAM4 KEAP1 PDE4A PPAN-P2RY11 S1PR5 SLC44A2 TMED1 TYK2 UBL5

Column: 41467_2022_30773_MOESM3_ESM.xlsx-Suppl_Data_34-Unnamed_50
Caption: Studies of Sjögren’s genetics have been largely limited to familial aggregation and candidate gene studies**1**  Supplementary Data 1-34
Genes (15): ANGPTL6 C19orf38 CDC37 ICAM1 ICAM3 ICAM4 ILF3 KEAP1 PPAN PPAN-P2RY11 SLC44A2 TIMM29 TYK2 ZNF266 ZNF426

Column: 41467_2022_30773_MOESM3_ESM.xlsx-Suppl_Data_34-Unnamed_51
Caption: Studies of Sjögren’s genetics have been largely limited to familial aggregation and candidate gene studies**1**  Supplementary Data 1-34
Genes (10): ICAM3 ICAM4 KEAP1 LDLR MRPL4 PPAN SLC44A2 TMED1 ZNF121 ZNF266

Column: 41467_2022_30773_MOESM3_ESM.xlsx-Suppl_Data_34-Unnamed_52
Caption: Studies of Sjögren’s genetics have been largely limited to familial aggregation and candidate gene studies**1**  Supplementary Data 1-34
Genes (12): C19orf38 CARM1 COL5A3 KANK2 KRI1 MRPL4 OLFM2 P2RY11 S1PR2 TYK2 ZNF426 ZNF562
